Paper: PMC9783631
Source: Rummagene, which extracts columns of genes from supplementary tables. Genes are given as human symbols even where the study used another organism, and not in the table's order.

Column: jdb-10-00052.nxml--Name_of_the_Protein
Caption: ciliary base proteins control apoptosis, but the mechanism of this regulation is yet unknown (**Table 1**)  Overview of ciliary proteins involved in the regulation of cell deathANO6C2CD3CDC42CENPJGAL3GLI3IFT46IFT52IFT57IFT88IFT172NPHP1PC1PTCH1RRP7ASMOTCTN2TCTN3TMEM67XIAP
Genes (19): TMEM67, RRP7A, XIAP, PTCH1, CDC42, C2CD3, CPAP, GLI3, IFT88, IFT52, TCTN2, SMO, IFT172, TCTN3, ANO6, IFT46, NPHP1, IFT57, LGALS3
